Paper: PMC9345398 (part 14 of 14)
Gene lists read by software from the paper's tables and supplementary files (Rummagene). Names were converted to human gene symbols, whatever the organism studied; row order is not kept.

Column: CTM2-12-e886-s007.xlsx-Tiger-PBMC-Gene
Caption: Table S2. DEGs in cells of different tissues across all species  Click here for additional data file
Genes (669): GPR84, PHF3, S100A6, BHLHE40, PTRH1, BST2, RPS12, GGH, S100A9, JAK1, NOP58, CCM2, TNFRSF18, MAPRE1, YBX1, CD5, SREBF2, SATB1, TGM2, FTL, TRA2A, JPT1, CNTRL, DHX36, PPP1R21, KARS1, IL16, IL1A, XRN1, PRRC2C, THRAP3, SUB1, EIF3E, PRPF39, ID2, ZC3H15, TAX1BP1, HNRNPF, MBNL1, CD82, RPL14, ARF6, RSRC2, NCOA3, ASH1L, MTDH, PFN1, CA8, ANP32B, HNRNPDL, SERPINE2, SEC62, G0S2, PRPF40A, EGR1, RPL21, NFKBIZ, SRRT, HNRNPU, EIF1B, CNN2, ARHGAP30, SH3BP5, BASP1, TRA2B, TOP1, ITGA2B, BDP1, PNISR, RBBP6, HMGB2, CD53, MAP3K2, PICALM, PLEK, PNPLA8, SFPQ, ARPC2, HNRNPH3, OSBPL8, ADGRE5, NACA2, TTF1, CSNK1A1L, PMAIP1, ACTB, FAM13B, RPL4, CYTH1, ARID1B, SLTM, MEF2C, ACSL4, TMSB4X, NAMPT, DYNC1H1, PDE4B, SAFB, ATP2B1, SNX10, ABCF1, CTSH, SARAF, EIF5B, HSPA8, RPS14, CXCR4, AREG, SIRAL2, ITGAL, ELL, GPI, EIF4B, ARHGAP17, OAZ1, STK4, UNC119, LAP3, TMF1, RPL3, KIF2A, TOPORS, SRSF5, SF3B2, SLU7, ETS1, NR4A1, S100A8, SYNGR2, SETD2, LYST, RPL23, FAS, EPB41, SENP6, YWHAH, GAPDH, S100A10, PRPF18, IWS1, RPS8, AKAP9, NCF4, B2M, PRXL2A, RALGAPA1, NFE2L2, CREBRF, SMARCC1, KTN1, CD79B, RPL36AL, HECA, ALOX5AP, TCEAL4, GOSR2, SPOCK2, CHMP2A, NFIL3, FYB1, RPL32, RACK1, MTPN, SAMSN1, MCL1, SPEN, EEF1A1, HPGD, TDRD6, EWSR1, RPL28, PRKCD, UPF3B, EIF3A, ZNF326, LCP1, UBA52, RPS2, EIF2S2, FKBP5, GADD45B, YTHDC1, RANBP9, DOCK2, LUC7L3, EIF4A2, LRRFIP1, NUCLEOLIN, PPIG, TYROBP, GNG2, CD36, BNIP3L, PHF20L1, NAP1L1, RORA, CHD1, ETS2, MCPH1, U2SURP, RPS13, SMC3, MAP7D3, SYTL3, RPL11, TMBIM6, RPL27, OPTN, CLINT1, HNRNPA3, S100A4, SRSF3, PNN, FNBP1, RIPOR2, GPCPD1, RPL10A, RPS25, NOP53, HUS1, SPCS3, SMARCA5, F13A1, EEF2, WIPF1, EIF5A, CSF2RB, MACO1, FADD, IL1B, XPO4, STK17B, GRAMD2B, HINT1, CLK1, CCAR1, LMO4, MATR3, TPM1, CCND2, ANXA5, BAZ1B, RPL24, UBA6, RSF1, RPL18, NFKBIA, HSP90AA1, TPM4, ROCK1, RPL18A, ITGB3, RPL26, ZRANB2, DAZAP2, CD3E, TCERG1, RPL35A, ZFP91, ENAH, SLBP, LMNB1, SMARCA4, RPS5, RPL19, EEF1D, RPL23A, AVIL, RPL37A, MIER1, TOB2, IQGAP2, IRF1, HES1, DNAJB1, TRIB1, KMT2E, RPS7, SMC4, DDX3X, RPL7A, NFE2L1, ILF3, GADD45A, ITSN2, CD2, TPP2, TNRC6B, SIGIRR, EHD1, PCF11, RPS3A, PTGER4, ATF4, SSB, HNRNPA1, RPS29, RPL39, PIK3CD, WHAMM, BTG2, SLC39A6, TPT1, SF1, ZC3HAV1, FFAR2, SRRM2, SQSTM1, SH3BP2, STT3B, CEBPZ, XRN2, NOP56, FNBP4, RPL30, MTSS1, ELL2, RFLNB, RPL7, HNRNPM, OGT, RPS11, KLF6, EIF3F, CD9, ADAM19, SMC5, FOS, HERPUD1, CCL5, HMGB1, CCNL1, PLIN2, DUSP5, DDX5, ARID4B, ACTG1, MACF1, FBL, LYN, CALD1, ARAP2, NKTR, IL10, KIF5B, CIRBP, IL2RB, MXD1, CHD4, SET, CCDC88C, UBR4, RPL12, RPL36, TAGAP, HNRNPK, KHDRBS3, CCNL2, SOD2, SYNE1, RPL9, ARL4C, DAAM1, SCAF11, RPS27A, USF1, SRRM1, EEA1, RPS26, CHD2, SUMO2, KAT6A, NAIP, LFNG, EIF4A1, HDAC7, RGS18, RPL31, METRNL, RESF1, SON, RBM25, GNAS, RPL22, H3-3A, NPM1, CD68, UBN1, THBS1, SMC6, SLC25A6, CSTB, RPSA, NCOR1, BIRC2, RAPGEF6, SERF2, HCFC2, BIN1, UPP1, CRTAM, RPL35, TAF1D, GOLGA4, RPS6, RBPJ, FOXO3, PHIP, SLA, JUN, ASAP1, DDX23, SEPTIN7, ROCK2, DUSP26, RILPL2, ACIN1, MARCHF2, CYRIB, ANKRD12, ARHGAP25, HNRNPR, OGA, TSHZ1, SLC4A7, SAT1, COTL1, DDX27, PSMB8, MDM4, NEMF, GNG11, THOC2, ARHGAP15, GGNBP2, IGF2R, SH2D2A, SWAP70, CNBP, RNMT, HNRNPD, ZFP36, S100A11, RPL27A, LPIN2, SMG1, LUC7L, PHRF1, PPP1R15A, CBX3, DIAPH1, NIBAN3, CLK4, PRDX6, NSA2, RPL37, PRPF38B, RAB31, REL, RPL29, UBTF, TIPARP, IDO1, EIF5, DNASE1, EEF1G, HNRNPA2B1, EEF1B2, SYTL2, FAU, MYO1E, FTH1, RABGGTB, UHRF2, RBM3, CHD3, RPLP1, RPS6KA1, CEP295, PTP4A2, PABPC1, ELOA, FAM107B, WARS1, H3-3B, DUSP1, NSD3, SAFB2, USP7, SRSF10, ZBTB10, TLN1, JMJD1C, RFC1, RPL22L1, RPL13A, SREK1, TNFRSF1B, NFKB2, CSF3R, GRIPAP1, TSC22D3, SRSF6, LAPTM5, RPL5, RPS19, SPTBN1, EMP3, TNFRSF25, SH3KBP1, SF3B1, NUB1, PRP4K, SERBP1, SRSF11, RIT1, CCNG2, TRIP12, GOLGB1, SETX, RPS3, PIK3R1, TXNIP, ANKRD11, ELF1, RBM39, IER3, FOSL2, RGS1, CELF2, BCL2A1, HSPA9, PSIP1, SRGN, DDIT4, CRLF3, RPL8, KRTDAP, NONO, SLC2A3, CALR, BRD2, SLC12A2, AKAP13, TNIP1, NIPBL, PTPRC, ZC3H11A, YY1, PUM1, BTG1, KDM1B, SUCO, RPL13, MYL9, TCF7, TACC1, FGF9, LCP2, EP300, DOCK11, LY6H, RPS18, RPL34, S1PR1, ANTXR2, ATAD2B, RASSF1, VIM, F11R, FOXP1, SDCBP, EZR, RAB8B, TNIK, ATP11B, PPP4R3A, ZFC3H1, CD74, MAP4K4, DDX46, CAST, NECAP2, SLC18A2, EIF3H, RPLP0, LAT, CD63, ARPC5L, TKT, CSDE1, ATRX, NUCKS1, RPL10, DEK, SYK, SMARCE1, RHOA, STK38, MYH9, PPIA, PDE7A, DDX42, TERF2IP, FUS, PPFIA1, DKC1, TPR, RGS2, USP15, RASA3, ALDOA, RPS24, UBB, RALB, RPS17, ARID4A, PHACTR1, KRAS, SLC40A1, ZC3H7A, PLAUR, IL6ST, LITAF, IPCEF1, YWHAB, RPS16, UTRN, RPS4X, RB1CC1, CD81, LARP1, KCNA3, CAVIN2, RPS15A, HSP90AB1, KMT2C, RPS23, SSR2, EIF3D, RPL6, HNRNPH1, WDR43, CHD7, PPP1R12A, RPS10, TOMM20, LBR, HSP90B1, PTGES, UBXN4, CD37, RPL15, POR, FHL2, IL23A, HSPA5, TIMP1, SKIL, BCLAF1, OFD1, GPBP1, TOP2B, TMEM154, UBE2D3, GCNT2, RBM17, HNRNPLL, RTN3

Column: CTM2-12-e886-s007.xlsx-Alpaca-PBMC-Gene
Caption: Table S2. DEGs in cells of different tissues across all species  Click here for additional data file
Genes (703): TNIP1, ATP5MC2, RPS6, NR4A1, ATP6V1E1, APPL2, USP3, ZFP36, TNFAIP3, LAPTM4A, SMAD7, ACTB, OTUB1, LRRFIP2, TALDO1, NINJ1, OPTN, SLC3A2, SLC8B1, EHD1, QKI, NRIP1, CCNG1, TMEM131L, RTF2, GABARAP, TOX, PPA1, SEC62, SLC4A8, HSP90AA1, SREBF2, RPL27A, AARS1, TOP1, XPO4, BACH2, SCPEP1, CD48, STAT6, SLC25A33, GNL2, RPL18A, DUT, PSTPIP1, SH3BGRL, OS9, SEPTIN7, TCF7L2, S100A4, TET3, PPP1CA, RGS10, TYK2, INSIG1, NFKBIZ, TAGAP, SETX, NAAA, TMEM39A, TCF7, FTH1, ARPC2, CREBRF, HK3, ARHGAP15, SETD3, FBXW11, JUNB, ACTN1, LEF1, TTC3, SIGLEC5, PLEC, G0S2, TACC3, SF3B1, SMDT1, ATF4, SLC38A2, HES1, IL4R, FLII, CD47, BRI3, COPS8, ATP6V0B, RPS21, HDGF, IL1A, ZMIZ2, TMED5, AKAP9, VAMP8, CDKN2D, RPL23, LEO1, OLR1, IER3, SYTL2, MSRB1, ITPR2, MET, SH3BGRL3, DBNL, MAP2K2, TRABD, ZEB2, TPM3, FCER1G, ARPC4, DDIT4, GLTP, CDC37, SIGLEC14, CD58, DDIT3, PTP4A2, FXYD5, S100A9, RPIA, IFNGR1, DNAJB12, VAMP3, FCMR, SPCS3, PIK3R5, NADK, MYADM, NFKBID, IFIH1, EMILIN2, CALR, TMBIM1, MYO1E, RPL31, HSPA9, HDLBP, PLCG2, EGR1, TSPO, NOTCH1, CD14, SSH2, DNAJC5, RPL37A, MPST, PRKCQ, MAN2B1, RPS3A, RASSF1, CYRIA, PHC2, ELF4, STX7, LCP2, GNAI2, CITED2, PLBD2, S1PR1, PMAIP1, RBMS1, MYL6B, CD53, VAV1, TPM4, MCRIP1, EIF4A1, LACTB, CAT, PKM, PLK2, ST3GAL1, CDKN1A, ACSL4, ECE1, CTSB, PSMB1, FTL, VEGFA, LPGAT1, EGR3, PSAP, PSIP1, CD27, USF1, NAPA, KLF2, SATB1, SURF4, RPS27, PDCD4, HSPA5, JAK1, HSPB1, AHI1, NCOR2, DDOST, NCF2, MSN, TMEM154, PNRC1, ERP44, EBI3, VIM, BAZ1A, ITK, INPP4B, S100A6, GNG10, ALDOA, CCDC88A, ANXA1, UNC50, RND3, NARF, PLEKHB2, PLEK, TMSB10, KLF4, SESN2, EBF1, NFE2L2, PNP, NSD3, SPEN, ANP32B, MED30, CAPNS1, STAT4, BCL6, TRAPPC4, RAB1A, RPLP2, LCP1, RPS15, TCF3, ADD3, RPL5, IRF1, TGFB1, POU2AF1, KDM6B, MIA2, ZFP36L1, HSP90AB1, PTPRJ, ETS1, BLNK, ETF1, CCDC50, CSRP1, VRK2, PSMA2, RPS29, S100A12, SDF2L1, YEATS4, RHOG, SDS, IL1RN, MAP1LC3A, REL, BCL2A1, PRKCB, ATP1B3, PRRC2C, EMP3, RNF145, TNF, EVI2B, ATP6V1F, ACSL1, UNC93B1, SRRM2, TRIB3, IDI1, ANXA11, PLBD1, PARP8, STK38, IL6ST, SNX3, S100A11, ACTG1, STXBP1, CYTIP, THBS1, NPC2, SEC61G, IRAK2, UBE2D3, SEC61B, DNAJC1, LSP1, CYTH1, CD86, PSMB3, ATF3, MGAT1, PGLS, KLF10, MTPN, FOSB, CFL1, MARF1, MAP3K8, SYTL3, RALGPS2, TCF4, SEC61A1, NUCKS1, ACP5, DAP, TRAM1, ATP2B1, RPS24, TLR4, CTSC, ABCG1, ARID5A, TANK, ANXA5, PRDX5, CSRNP1, TPT1, CSF2RB, TNFSF8, SSR3, WDFY4, SPCS2, MICAL1, KMT2A, RESF1, RPL38, HIVEP3, INHBA, SH3BP2, SGK1, LAT2, GNB1, SLC2A3, PLEKHM2, MAP3K2, MEF2C, PTAFR, RPL32, RBM26, PLEKHA2, ZMIZ1, PIK3AP1, CEBPD, CFP, CIB1, CD83, TMBIM6, ELL, LAP3, MAP2K3, SLC11A1, PAXBP1, SLC6A6, TRIB1, ANKRD12, MXD1, TAGLN2, SRGN, STX11, NIBAN1, CD2, HVCN1, CSF1R, ITM2B, GSN, PPDPF, IL36G, NXF1, ATP1A1, RAB5C, CD63, CAPG, FOS, TFRC, SDCBP, PTPRE, SEC24C, SNF8, CHD2, CTSH, SNX10, ETV6, FYB1, DENND3, CSF1, TGOLN2, INO80C, RPL36AL, CTSZ, SSR2, CD74, NFKBIE, CD79B, TCIRG1, RDX, PSAT1, GAS7, MYO1F, ENY2, CD44, RNF19B, RUNX1, ENTPD4, CDK9, MYBPC2, CYRIB, AP2M1, GOLGA2, TOP2B, NFKBIA, SEPTIN11, ETS2, IRF5, DUSP1, ST3GAL5, KLF3, PPP1R15A, EIF2AK3, UBB, ELOVL5, IL1B, ARFGAP3, SERPINB2, AIF1, GAPDH, S100A8, STK40, GADD45A, BLK, PSME2, IL7R, RETREG1, PTPRC, RPS19, KARS1, CXXC5, NUS1, BZW1, LAMP1, DNAJA1, CORO1A, ARF4, CEP170, EFHD2, SLC25A6, KCTD17, PLCG1, NFKB2, CLCN7, RPL3, HSP90B1, FCRL3, CD82, NSMAF, TAF1D, KCTD12, LAMTOR1, RPL22, CAMK2G, CANX, SHOC2, ENO1, GYPC, MAPK6, RELB, PREX1, CNDP2, SLC7A7, RIPK2, MAP4K4, NCK1, PANK3, BHLHE40, CD164, LYN, SMG7, TSC22D3, SPOCK2, COTL1, ARPC5, CSTB, GLIPR2, MANF, ACTR2, TUBB6, FERMT3, PSMB10, ATP6V0C, PLAUR, CLCN3, HMGB1, PSMB6, GRAP, ATL2, PGK1, RGS1, ARID4A, ANXA2, RAB7A, KLF6, CD247, IFNAR2, LY6E, CD3E, ARAP1, PIK3CD, TREM1, P2RY13, LMO4, SCYL3, NFKB1, PYGL, DENND4A, SLC20A1, CLEC12A, TIPARP, NAMPT, KDM7A, ANKRD22, NPC1, LGALS1, YWHAH, NFE2L1, CKS2, KDELR2, CORO1C, GNG5, HERPUD1, IKBKB, PTTG1IP, BANK1, WDR1, PDIA3, USP33, RNF130, TNRC6B, ALOX5AP, F13A1, IRF2BP2, PDIA4, VCAN, P4HB, RREB1, TNFRSF1B, ACO1, SOD2, UBD, ZC3HAV1, CSF2RA, ABLIM1, PDIA6, PFN1, PABPC1, FBXO6, NCOA4, CASP1, RBPJ, OGFRL1, MED13L, TNIK, PBRM1, AKIRIN1, GIMAP1, NFIL3, GLUL, GMCL1, OGA, CD6, CASP3, PECAM1, JUN, SH3BP5, TENT5C, STK17B, PSMB9, PLXNB2, DUSP2, TMEM71, PHACTR2, SIPA1, TRAF3, IRAG2, PALM2AKAP2, MS4A1, SPTY2D1, RUBCNL, GNA15, DPYSL2, RAB5IF, ARRDC4, CXCL8, PTPN12, ANTXR2, LCK, F5, SIK3, LY86, PFKFB3, TGFBI, LIMD1, ID2, EEIG1, IRAK3, MACF1, SAT1, ZYX, ATOSA, GADD45B, SDCCAG8, CHD3, ARPC1B, BIRC3, IRF8, TMEM268, TEX9, OSM, RHOB, FKBP1A, PRP4K, CENPU, BMF, GNG11, ARID4B, SNX9, TLE5, WARS1, HCK, NDUFA11, SQSTM1, OAZ1, RRBP1, NPEPPS, RAC1, CD79A, PSMB7, MARCKSL1, ADORA2A, CPT1A, ZC3H12A, HSPA13, RPL10, S100A10, CERS4, BPI, RGCC, ARHGEF3, HIGD2A, DIAPH2, RUNX3, JAML, RAB1B, ABCA10, ICAM1, RORA, TYROBP, DNAJB9, GALNT1, UBALD2, PCBP1, HDAC1, B4GALT1, ELMO2, CRIP1, TFG, PTK2B, RPL35, MAFF, UBE2L3, IL1R2, DENND5A, ARL8B, CD36, SERBP1, CLEC2B, TIMP1, SERP1, CARS1, CCNG2, CTSS, TKT, RGS2, IFI30, STX4, UBL5, RHOQ, TARS1, TLN1, AZIN1, CCR7, GUCD1, APP, MYL6, HEXB, TPR

Column: CTM2-12-e886-s007.xlsx-Red_necked_wallaby-PBMC-Gene
Caption: Table S2. DEGs in cells of different tissues across all species  Click here for additional data file
Genes (379): EIF3F, CAPZB, PFDN6, LGALSL, MAP1LC3A, GADD45A, DENND2D, FHL1, SARNP, RGCC, EIF3I, EDF1, TGS1, PRRC2C, CRACD, CXCR5, PSMB8, MYCT1, RPS25, IL12A, TACC2, EIF4H, FTH1, CMTM6, RER1, SPCS2, SLC25A6, UBASH3B, RPS5, CCNL2, BCL2L1, P4HA1, BCAM, GSTP1, EIF4A2, ROCK2, BTG1, SELENBP1, KIAA0513, JAK1, NONO, SEPTIN9, CALM3, CD79B, NIFK, COPRS, SEMA4F, CDC42, PSMA4, ACTN1, VDAC2, RESF1, RPL37A, NDFIP1, PTPRCAP, YWHAQ, SELL, BIN1, PARVB, RPL10, NAA10, CLU, SUMO2, RPS3A, CHD2, CKB, ANP32E, PLAC8, PPIA, SAT1, ZNF771, ACTB, FGFR1OP2, RPSA, ARHGDIA, PSMB10, APP, NUCKS1, RPS7, TUBB2A, GATA2, GSN, ABTB1, CSNK1A1, FAM107B, SKAP2, TAF7, ANP32B, RPL18, MKNK1, CD2, IL7R, PGM2, MPIG6B, BTF3, ITGA2B, PGM2L1, UQCRB, NCK2, MEF2C, GP9, PPIF, CPNE4, PSME2, RPL19, LBH, TSC22D3, PPP1CC, CNST, HIPK1, GMFG, NOP10, FNBP1, PLEKHO2, MINDY2, RGS10, LAT, ARF6, RPL30, COL4A1, ITGA2, RPS3, NCDN, PSMB5, SH3BGRL, NPM1, GPX4, BMP2K, MXD4, ARHGAP18, RPS29, GPI, TIMP3, BRI3, H1-10, TRAM1, SSB, HLA-DRA, CYBRD1, LCN2, ATP6V1B2, CDC42SE1, VCL, PABPC1, RPL21, PNRC2, MYH9, PSMA7, KALRN, HNRNPF, RPL26, CXCL8, ABRACL, PAPOLA, RPS15A, GCLM, YPEL2, ARPC3, RBM25, UBE2J1, BCAP31, TOMM20, ITM2A, SMC1A, EIF2S3, ITM2B, RAP1A, VAPA, MYCBP2, BZW1, PSMD8, HPCAL1, ZC3H15, RPL13A, ATP5F1C, ANKRD11, NET1, HNRNPAB, SRGN, AKT3, ETS1, PA2G4, BANK1, HNRNPA3, ECM1, TRMT112, VDAC3, FERMT3, MYL12B, MYL6, GSTM3, CD247, TPM4, PSIP1, PTGS1, ARHGAP45, HNRNPA1, CYB5R1, RPL3, ANO5, GCLC, B3GNT2, ARL6IP5, CTSZ, TUBB1, TPM2, SATB1, RPA3, CLIC4, DAPL1, EEF1G, TPM1, REEP5, RPS18, DSTN, RPL36A, FBL, CD27, RAB27B, RPL24, TMSB4X, PDLIM1, MYO18B, DAD1, EIF3M, IKZF1, MYL9, DDX50, ATP5MC3, SUDS3, FOXO3, RBX1, CCNL1, EIF3E, PLEK, TSPAN9, RILPL2, ITM2C, SYNE1, JPT1, RGS1, RPL15, MAP2K1, HSPA8, RARRES2, WBP11, CD5, FYB1, ARL6IP1, TREML1, F2R, NDUFB4, CFL1, DDAH2, ARL2BP, F10, LY6G6F, CMAS, PRKAR1B, BCL11B, SRC, DGKA, BRD3, WDR1, EGLN3, PCMT1, CD3E, LRP11, EPB41, GLRX, LIMS1, GABARAPL2, RPL12, TCP1, SPAG7, RPL13, MTSS1, HMGN1, EIF4A1, CD3D, PRKAR2B, B2M, MIF, S100A11, SKAP1, LRRC8D, FKBP1B, NDUFC2, RPL7A, PRUNE2, HCLS1, KIAA0040, SLC40A1, ALDH2, MAP3K20, CTSH, NHP2, SERPINB10, DYNLT1, SORT1, HOPX, LTB, USP14, PTN, CMIP, JUNB, SEPTIN6, THBS1, TPT1, KRR1, TLN1, ESAM, CCT4, CCT3, ATF4, BAZ2B, UBE2I, ARPC1B, RGS18, TUBA8, CD74, PECAM1, VAMP8, TUBA1B, ATP5F1B, RPLP0, RNF113A, STAT1, COTL1, RNF10, LLPH, CTNNBL1, CSRP1, HNRNPC, RSL24D1, RPS2, TOMM6, UXS1, DDA1, JUN, RAN, ATP5MJ, DBI, PRKACB, CDIPT, SAR1A, CCT2, HMGB2, LCP1, LAMP1, KLF13, ARHGDIB, PDIA3, RPS16, RASA3, LCP2, ADD3, GABARAPL1, ACTG1, EIF3H, RPL35A, AHNAK, MRPL3, GP1BA, PHACTR1, SRSF3, TMSB15B, SPCS1, RAC2, CNBP, ANXA1, ATP5PB, DYNLL1, LY6G6C, SEPTIN7, CORO1A, SH3BGRL2, RPL8, RSU1

Column: CTM2-12-e886-s007.xlsx-Domestic_guinea_pig-PBMC-Gene
Caption: Table S2. DEGs in cells of different tissues across all species  Click here for additional data file
Genes (522): RPL5, UCP2, TMSB4X, RPS19, RPL30, CD47, ZFP36, ZAP70, ARID5B, RGS1, RPL18, ARAP2, COX6B1, SMARCA5, FUCA1, RPL4, PNN, CELF2, CD72, PABPC1, CD22, SNRPD2, PTGES3, TLN1, SIGIRR, VRK1, THY1, ITPR1, CEP85L, IFI27L2, SLA, PLAC8, SPTBN1, RPS15A, RPL34, RPL13, RPS16, ANKRD44, DAZAP2, DHX9, RPL22L1, HNRNPLL, GTPBP4, DDX46, NKTR, MYCBP2, GPRIN3, RPL37A, RPS11, ITSN2, CYTH4, JMJD1C, PES1, SRGN, RWDD1, TRIB2, HNRNPA1L3, RPL11, PCNT, BCLAF1, TBCA, RPL9, SMAP2, UBB, SBDS, MAFK, RPL17, RPS13, ENO1, RPL22, DDX3X, RPL36, TCOF1, SH2D2A, PALM2AKAP2, CCL5, SMC4, CCL4, RPS5, ELF1, CAMK2G, BDP1, TUBB, RPS12, RPS26, TUT7, EMP3, SERINC1, IFI16, PAXBP1, SMC3, RPS6, B2M, LITAF, SF3B1, UBE2D3, RBM25, CMIP, SYCP1, ARID4B, RPL19, ACTB, ARHGDIA, XPC, AKAP13, RPL23, COX5A, SSB, OGA, CNTRL, HNRNPD, PTPRC, CLIC1, NKG7, TAF1D, CREBBP, RPS23, SREK1, CIRSR, RPL37, ACIN1, UTRN, MYL6, EML4, SSBP3, EEF1A1, TMEM131, PHF3, FAM32A, FOXO1, U2SURP, RPS21, MACF1, PAF1, RPL13A, HM13, PPIA, GPR137B, HNRNPU, WDR45B, RHOB, RPS27A, RPS20, ANP32B, FOXN3, RRBP1, MEF2A, FAM13B, EIF1B, CALR, HMGB2, EEF1G, ELOVL5, JUNB, CD79A, CSNK1A1, RPS18, EIF1, CD74, HNRNPDL, ZNF292, ANKRD17, JAK1, NUCB2, TES, SCAP, ZEB1, BHLHE40, HSP90B1, OAZ1, RPS27, EIF5B, DDIT4, RUNX2, EEF1D, DIAPH1, POU2AF1, RPL6, TMEM123, TMEM120A, CD79B, DOK2, ITGB1, CSDE1, RPLP0, RPLP1, CRELD2, ANP32A, PNISR, CHD2, RPL21, RTF1, THOC2, BTLA, CCDC174, RPL28, ZFP36L1, COX7B, CRYBG1, RPL18A, REL, SORL1, UBA52, NAP1L1, KMT2C, DOCK10, SEL1L, HNRNPL, SLC44A2, ZFP36L2, FOS, CD3G, KIF13B, XRN1, RPL14, ZFP91, RPLP2, WIPF1, ATP5MG, SETX, U2AF1, SMG1, TTF1, ZNF644, HSPA5, LUC7L3, ZNF326, EEF2, RPS3, SF3B2, SP140, HSPA9, LCK, IRF2BP2, EEF1B2, BAZ1B, PHIP, MKNK2, RACK1, SATB1, BBX, RPL31, CALCOCO2, SEPTIN6, LARP1, TRIP11, BAZ1A, CTSD, PPP3CA, SPEN, CHD7, RPS2, PLEKHO1, PPP4R2, RPL38, GMFG, DNAJB6, FKBP5, TCERG1, GNAI2, LIMD2, RPS7, ARID4A, ZC3H13, PDE4B, EAPP, PTP4A2, RPL24, RPL27A, MAN2A1, SON, SYNE1, SEC63, TRIM24, CD83, CD3D, PIK3CD, CRTAM, EIF3H, TUBB2B, UBC, DEK, MAP4K4, LAT, NSD3, PLEKHA3, C19orf53, ANKRD12, EIF3E, GOLGA2, RPL12, TPT1, ST8SIA4, NUCKS1, PDIA6, SNX5, RPL7, RPS25, PSME1, RSF1, ABLIM1, TTC3, NCR2, TCF25, RPL23A, IL21R, RALGPS2, PTMA, FAU, CD9, ARPC1B, EIF4G2, THRAP3, ARHGDIB, GLUD1, STK17B, BTG1, VASP, REV3L, RPL10, IRF8, ACTG1, BPTF, VIM, METRNL, HNRNPA3, PFN1, RNF213, RIPOR2, SYF2, SRSF3, ARPC3, RBM27, CD3E, CD247, CCNL1, C19orf38, RPS3A, RSRC2, CLINT1, LARP7, CD6, ANKRD11, PPP1R18, GRAP, CHD4, MANF, HNRNPA1, RPL29, BIRC3, CENPB, UBE2B, RPL32, PRPF38B, OPTN, KLF6, ZBTB16, CTNNBIP1, AKAP9, COQ10B, TCF7, RPL26, RPS14, KLF13, ITPR2, TACC1, GGNBP2, RGS2, ADAM19, ANXA2, PTN, LAPTM5, RPL35, CHD8, PRF1, S100A4, PRPF40A, SSR3, KMT2A, DDX18, FNBP1, ZC3H15, NIPBL, RPL8, PDIA3, BAZ2A, GPR65, SERF2, RPS4X, B3GNT5, RPL27, VPS13A, JUND, NSA2, KMT2E, KDM1B, SSR4, SNX2, LRRFIP1, RPL3, GPBP1, CEBPZ, ATRX, RCSD1, ADGRG1, TBX21, CDC42, RPS15, PIM1, RPS24, TNRC6B, UBXN1, SETD2, SCAF11, CHD3, CEP350, FOSB, EDF1, ETS1, GOLGA4, YPEL4, MYADM, RPS29, MATR3, TPR, USP34, MBNL1, MIER1, TNRC6A, SAMSN1, GATA3, FTH1, SRSF5, ATP2B4, SMC6, HERPUD1, CHD6, PPP1R16B, RPS28, MS4A1, GCC2, MYO5A, BRWD1, HK1, SPI1, GALC, RANBP10, RPL35A, MEF2C, CCR7, LST1, FTL, RPL10A, CANX, EIF4A1, HNRNPA2B1, TUBA1B, RPL36AL, RASSF1, LTB, IPO7, LGI4, IK, RIOK3, KDM5A, FDFT1, KDM2A, CREM, TBL1XR1, RORA, IL7R, COX4I1, RPS17, RPS8, ATP2A2, DHX36, TMEM263, CHD1, CD44, PSMA7, PFDN5, BAZ2B, H1-2, SLC4A7, EPAS1, HSPA8, NCOA7, SYNE2, SNX29, PPP1R12A, RTRAF, CYTH1, EIF2AK4, RBM3, ZC3H10, FYB1, HSP90AA1, HSP90AB1, EZR, CCAR1, SURF4, BOD1L1, PSIP1, RHOC, EIF3K, PLPP5, SRSF11, PDE2A, ARHGAP25, SQSTM1, NACA, JUN, ACTN4, SF1, DDX50, RPSA, TEF, DIP2B, CDK13, GADD45B, YWHAB, RPL15

Column: CTM2-12-e886-s006.xlsx-Hamster-Kidney-Marker
Caption: constructed the single cell atlas for a total of 20 species (Figure 1, Table **S1**)  Table S1. List of sample information and cell markers in all samples. The metadata of samples used in this study are provided. The markers for cells from tissues of different species are displayed  Click here for additional data file
Genes (8): SLC12A3, AQP2, ATP6V0D2, UPK3A, SLC26A4, TAGLN, PAX8, COL4A1

Column: CTM2-12-e886-s006.xlsx-Chinchilla-Kidney-Marker
Genes (6): PTPRO, SLC12A1, AQP2, ATP6V0D2, SLC43A2, MYBPH

Column: CTM2-12-e886-s004.xlsx-Excitatory_neurons-Regulatory_Gene
Caption: projection development in either excitatory neurons or inhibitory neurons (Figure 6C and D, Table **S8**)  Table S8. GO terms of target genes of TFs expressed by excitatory and inhibitory neurons in brains across 11 species including human, monkey, pig, hamster, hedgehog, civet, mink, chinchilla, alpaca, lizard and turtle  Click here for additional data file
Genes (13): TCF4, THRB, SOX5, ZEB2, NR3C2, MEF2C, BCL11A, FOXP2, RFX3, ZFPM2, TOX, NFIB, SATB2

Column: CTM2-12-e886-s004.xlsx-Inhibitory_neurons-Regulatory_Gene
Genes (10): PROX1, KLF12, SOX6, TCF4, SOX5, ZEB2, BCL11A, MEF2C, NFIB, NR3C2

Column: CTM2-12-e886-s002.xlsx-All_of_ligands_and_receptors-Ligand
Caption: civet, mink, chinchilla and alpaca and 2 reptiles (lizard and turtle) (Figure 5A, Table **S5**)  Table S5. Brain cellular connectomes across 11 species. All ligand‐receptor pairs expressed in brain cells across 11 species including 9 mammals (human, monkey, pig, hamster, hedgehog, civet, mink, chinchilla and alpaca) and 2 reptiles (lizard and turtle) are listed. Filtered ligand‐receptor pairs conserved in at least 8 species are displayed  Click here for additional data file
Genes (518): SEMA3C, PDGFA, LIN7C, COL18A1, IL25, HLA-C, LIPC, PSAP, GDF6, SPON2, EGF, PLAU, LAMB1, SORBS1, FGF21, IL27, LRPAP1, SEMA3E, GDF10, EFEMP2, PSPN, CCL4, SEMA4D, SLIT1, NCAM1, FBN1, FGF23, LRP1B, CGN, NLGN2, ANGPT2, ANOS1, SEMA3D, PROS1, EFNB2, SPINK1, LPL, NTS, FGF17, APLN, SERPINA1, SERPINE1, VTN, AGT, WNT3A, SFRP1, FGF11, BGN, HLA-E, C1QA, PTH2, IBSP, SHANK1, BTLA, DCN, SEMA3G, SOST, CCL3, CD70, COL6A2, PROK1, CNTF, LAMC2, LAMA2, MYOC, NGF, FGF20, HRG, FARP2, ICAM1, EFNA3, VEGFC, BMP4, DLK1, HSPG2, COL4A3, LGALS3BP, F13A1, ADAM9, SEMA4A, COL5A1, RBP4, ANGPTL4, L1CAM, PTHLH, COL4A5, LAMB3, UCN, TG, FBLN1, FGL1, KITLG, GPC3, ANGPTL3, KNG1, ITGB3BP, COL1A1, LYZ, PKM, CCL22, C5, EDN1, FGF6, NTF3, TNFSF15, C1QB, INHBA, CCL14, INHA, BMP8B, IL18, IL1A, TAC4, NPNT, NPB, SCGB1A1, C1QTNF5, ANGPTL1, LAMA5, IL6, EDIL3, HGF, NTNG2, BTC, HBEGF, CCL25, GREM1, F9, DKK2, REN, CCL17, GNB3, PODXL, SEMA5A, TGFA, GZMB, WNT16, FLT3LG, THBS1, IL10, MFNG, CCL26, SPP1, DLL1, MST1, EPGN, FN1, IL17B, HP, SFTPD, LAMB2, ICAM3, FIRRM, FGF2, BMP2, NDP, NTNG1, HCRT, TAC1, WNT2, IL19, LAMC1, DLL4, SELPLG, FGF10, GDF11, FGF14, PNOC, RIMS2, WNT11, CRH, SEMA7A, RGMB, CXCL8, ANGPT1, COL2A1, SPINT1, EFNA5, WNT5A, TGFB1, MMP7, ADAM17, PDYN, COL9A2, MEPE, NLGN3, RPS19, LY6G5C, CCN1, FGB, LAMA4, TGFB2, VCAN, RARRES2, COL4A4, TRH, APOD, FGF18, MELTF, RIMS1, LTB, GIP, EREG, F8, LPA, SEMA3B, DLK2, NAMPT, CAMP, A2M, TF, BMP7, BMP3, CRIPTO, ALB, PTDSS1, CCL27, FCN2, COL5A2, LTBP3, F12, DHH, TAC3, ADAM15, BMP6, RELN, EFNB3, NXPH1, ACE, CALCB, THPO, PTGS2, GPHA2, TCN2, IGFBP4, PON2, RSPO1, COL1A2, CD55, COL4A2, MMP1, EBI3, PLAT, PAPLN, PLTP, TNFSF8, OXT, ADAM28, FGG, ANGPT4, TIMP3, CELA3B, PCSK9, SEMA6A, IL34, CCN2, CCL5, COL5A3, MMP13, CD5L, CPAMD8, NXPH3, CEL, CCL2, VIP, IAPP, PIGF, COL14A1, POMC, COL8A1, ZP3, CCL28, SEMA4B, RSPO4, LEP, PLA2G10, FGF7, SYTL3, BMP15, NRG1, IL1RN, FGF5, FAT4, LTBP1, LY86, OLAH, MIA, FGF9, COL6A3, CUBN, SLIT3, RTN4, HAS2, PDGFD, BDNF, MSTN, PENK, FGF8, SHH, ADAM12, ASIP, NLGN1, CALR, AFDN, EFNB1, PRSS23, LCN2, NPPA, CTHRC1, DLL3, NRG3, F10, LAMC3, GPI, IL23A, TNFSF4, GDNF, GSTP1, IL13, IL1B, MMP2, SCT, CCL8, TGFB3, NODAL, FBLN2, FGF1, VEGFB, SERPING1, CNTN2, CHAD, INHBE, IL15, ARF1, GNAI2, SERPINE2, JAG1, TGM2, WNT3, BMP5, NRG4, CORT, TIMP1, NMB, TNFSF13, AHSG, VEGFD, NRG2, EDA, CXCL10, GNAS, CD40LG, OLFM2, IL5, C3, CFH, ECM1, SEMA4G, CFAP276, NID1, TNFSF14, RGMA, GDF9, GDF7, AGRN, GNRH1, GRP, NXPH2, COL4A6, TNF, COL9A3, PDAP1, TCTN1, CXCL11, SEMA6D, MDK, CXCL13, IGF1, PDGFC, PGF, ADCYAP1, LAMA3, HSP90AA1, COL6A1, VWF, FGF12, TNC, PTMA, TNFSF11, PTN, LAMA1, ADAM10, ADM2, SST, GALP, ZG16B, WNT7A, MFGE8, GDF5, ICAM5, MADCAM1, CDH1, CP, HRAS, CX3CL1, CD24, F11, PRL, GHRL, HHIPL2, SLPI, IGF2, GAL, NPY, P4HB, SHBG, CXCL12, EFEMP1, APOB, NRTN, NCAN, MFAP5, APP, BCAN, ICAM2, CTF1, VEGFA, INHBC, SEMA3F, NPFF, OMG, SLIT2, ICAM4, DSCAM, RSPO3, APOE, LHB, F2, CLEC11A, QDPR, IL7, NTN1, COL9A1, NPS, AREG, PDGFB, FGF16, VCAM1, SEMA4F, FGF22, EFNA4, C4BPA, WNT7B, RPH3A, LIPH, APOC3, GAS6, CD34, TNFSF9, PYY, SEMA4C, MMP9, ADAM2, COL4A1, DKK1, WNT4, ANXA1, OSTN, ADM, EDN2, NID2, COL11A1, CCK, F7, PTH, IL16, FGF13, ANGPTL2, B2M, EFNA1, AVP, MATN1, HLA-A, IL26, CSF1, PLG, RSPO2, PROC, TNFSF12, CCL21, ADAM23, COLQ, NPPC, EFNA2, BST1, NTN4, TFPI, IL12A, TNFSF18, COL7A1, JAG2, FGF3, HMGB1, TNFSF10, CD14, COL3A1, INHBB, TNFSF13B, PSEN1, VIM, PODXL2, TIMP2, EDN3, AMH, THBS2, CNTN4, SEMA3A, IL11

Column: CTM2-12-e886-s002.xlsx-All_of_ligands_and_receptors-Receptor
Genes (533): GLP1R, NPSR1, TRHR, GRPR, EPHA2, MAGED1, MC5R, SLC9C2, CD81, PHEX, IL20RA, C5AR1, COL17A1, IL18RAP, GRM1, LEPR, CD48, NMBR, CCR9, PTPRG, LRP8, BDKRB2, APCDD1, MUSK, CD28, PECAM1, ADCY9, ACKR3, EPHB2, ACKR5, F3, CD36, SELE, ITGB7, AMHR2, KCND2, LRP1, OXTR, CNR1, CD44, RAMP2, ACVRL1, ASGR1, ITGA5, TFRC, CDH6, TREM2, ASIC3, NPR2, FCGR1A, CD19, GPR75, GRIN2C, MTNR1B, ACKR1, UNC5A, HTR2C, LHCGR, TNFRSF9, ITGAX, KLRC1, ADORA1, GALR3, TGFBR3, TACR1, PLXNB2, FZD9, VIPR2, C5AR2, MTNR1A, EDNRB, IL1R1, MAG, ERBB4, IL15RA, RTN4RL1, CALCRL, FZD6, MERTK, EPHA1, LRRC4, PLSCR4, GFRA1, THBD, OGFR, ITGB1, IL18R1, GPIHBP1, CNTFR, CCR3, ADCY8, OPRM1, AXL, ITGB8, FPR2, ITGAD, CDH10, CCR8, EGFR, PLXNC1, MRC2, CD247, CD93, DCC, LMBR1L, ORAI2, EPOR, SDC1, EPHB1, FGFR1, CSPG4, SDC2, GPC4, S1PR1, UNC5C, CD4, ADCYAP1R1, GPR162, AMFR, TIE1, VLDLR, IL36R, TNFRSF10C, NRXN2, IL1RAP, ITGAE, IL1RAPL1, ITGA7, ADRA2B, CNTNAP2, ITGB5, UNC5D, BMPR1A, TYROBP, LGR6, FGFR3, GRM5, CD63, KREMEN2, NRXN3, IL7R, CLDN4, TMEM67, SLC45A3, CSF1R, HTR2A, SIRPA, LPAR4, NTRK1, F2RL1, CRHR1, TLR1, HHIP, CHRM1, ROR2, HCRTR1, IL10RA, OPRK1, OLR1, NPR1, CDON, PROKR1, HCRTR2, ADGRL2, PLXNB3, PLXNB1, TRAF3, PLXNA4, GIPR, PLXNA2, BMPR2, ROBO1, CACHD1, F2RL2, TNFRSF10B, TNFRSF11A, APLP2, PRLHR, TGFBR1, ACVR1B, AQP1, CDH7, LTBR, ITGA4, KCNJ4, IL2RA, FLT1, PTPRZ1, PTPRB, TSHR, LRP5, DRD2, GRIN2D, ROBO4, DPP4, PLD2, EPHA3, C3AR1, SORL1, CD5, TACR3, TNFRSF11B, F11R, NOTCH4, APLNR, ITGA1, IL20RB, ADGRL1, TEK, FSHR, PTCH1, SLC5A11, ATRN, GCGR, FGFRL1, NOTCH1, CX3CR1, RAMP3, ADGRL4, FAP, CALCR, MC4R, EDA2R, CNTN1, SSTR2, FGFR4, EDNRA, KCNJ10, IL6R, NPFFR1, CHRNA4, S1PR3, KIT, ROBO3, IL1R2, MCAM, SCN5A, PTCH2, VANGL1, EPHB6, TNFRSF8, ASGR2, NTRK3, IL17RC, ALK, CD72, SLC40A1, PDGFRB, CR1, TNFRSF14, OPRL1, RHBDL2, FLT3, MET, PTGDR2, GHRHR, CCR5, ADRB2, PLGRKT, GPR37, EPHB3, LSR, AVPR1A, ITGB6, SLC18A2, TNFRSF13B, CCRL2, TNFRSF10A, CD79A, ITGAV, NRP2, TNFRSF18, TNFRSF19, NPY5R, TNFRSF21, EDAR, BCAM, NCSTN, GPC5, PRLR, ACKR4, HLA-F, TLR4, NRP1, CD27, VIPR1, NT5E, ABCA1, PLXNA3, NECTIN2, KDR, CCKAR, DCHS1, UNC5B, RTN4R, PGAP6, KCNJ15, S1PR5, CHRM3, ADCY7, SCN8A, RAMP1, IL2RB, OPRD1, TNFRSF1A, CD180, GP1BB, TMEM222, TGFBR2, CFTR, HJV, MAS1, COL13A1, FZD7, LDLR, ERBB3, LY96, HTR6, ROR1, SLC37A1, CRHR2, TMPRSS6, PLXND1, TLR2, STRA6, CD3G, SDC4, ACKR2, TNFRSF13C, PTPRF, GABBR2, PTH1R, DDR2, NTRK2, PTPRD, ADGRB2, ITGAL, ADCY1, NPY2R, NPY1R, CMKLR2, NGFR, FXYD6, GPC1, KEL, CELSR1, FZD4, NOTCH2, PLXNA1, SELL, SLC18A3, ADORA2B, CD47, GP1BA, NECTIN3, NPBWR1, FPR1, LRRC4C, CDH19, PLA2R1, NRXN1, PROCR, GPC2, ITGA10, IGF1R, NRCAM, ADRA2A, SORCS3, P2RY12, LPAR3, LIFR, SSTR3, ITGA6, BAMBI, ACVR1C, EPHA4, P2RX7, KLRC2, EPHA5, ACVR1, RET, FAS, BOC, PTGIR, LGR4, ACVR2A, ITGB2, NTSR1, SLC44A5, FZD1, PTPRU, CNTNAP1, IL4R, VTCN1, LRP6, IL2RG, SORT1, ITGAM, IL13RA1, CD109, PTH2R, PTPRA, SCARF1, INSR, TBXA2R, IL11RA, ART1, FZD10, CACNA1C, GPR37L1, KLRG1, IL27RA, GPR135, CAV1, LINGO1, RPSA, FZD3, ATP1A3, SSTR1, GFRA2, TRAF2, FZD2, TNFRSF6B, CCR4, ITGB3, LILRB2, KCNA3, DDR1, FZD8, LYVE1, FLT4, NPR3, MST1R, DRD4, LRP2, HFE, NEO1, ADGRG1, PTPRM, SELP, IL10RB, GP9, AGTR1, TYRO3, MPL, SCARB1, MFRP, JMJD6, KLRD1, ESAM, BEX3, FGFR2, NRSN1, CD46, CMKLR1, CXCR4, ITGA2, TNFRSF25, F2R, ST14, NPFFR2, SDC3, CD40, TNFRSF1B, GNRHR, TNFRSF10D, CCR10, IL12RB1, ITGA3, EPHA8, ITGA9, EPHA7, SCTR, IL17RB, ADGRE2, IGF2R, LRP4, DYSF, LGR5, PTPRS, BMPR1B, BRS3, LILRB1, ATP6AP2, CATSPER1, DCBLD2, ITGA2B, CD151, SLC17A7, ACVR2B, ZNRF3, TFR2, CDH2, CSF2RB, SMO, OCLN, AVPR1B, SSTR5, NPBWR2, SLC16A4, KCND1, GJB2, PDGFRA, GPR39, TNFRSF4, ERBB2, IL6ST, ITGA11, CD74, HMMR, CD9, LPAR1, KIDINS220, NECTIN1, EPHB4, GALR1, IL5RA, TSPAN1, RYK, ENG, CCKBR, FZD5, CCR1, ROBO2, PGRMC1, NOTCH3, CD82, ITGA8, LPAR2, MOG, PLAUR, EPHA6, ITGB4

Column: CTM2-12-e886-s002.xlsx-Filtered_ligands_and_receptors-Ligand
Genes (11): OLFM2, DSCAM, LAMA4, IGF1, EFNA5, FN1, RSPO3, BDNF, PTN, SEMA3A, CNTN2

Column: CTM2-12-e886-s002.xlsx-Filtered_ligands_and_receptors-Receptor
Genes (12): EPHB6, ROBO2, PLXNA2, IGF1R, DCC, EPHA4, LGR4, CNTN1, ITGA6, NRP1, PTPRZ1, NTRK2
